Gene lists read by software from the paper's tables and supplementary files (Rummagene). Names were converted to human gene symbols, whatever the organism studied; row order is not kept.

Genes (17): ACAN ALPL BMP2 BMP4 BMPR1A CEBPA COMP DAAM2 FZD4 GATA2 IGFBP3 OMD PPARG PRELP SFRP4 TNFAIP6 UGDH
Column: ar4574.nxml--Unnamed_0
Caption: genes differentially expressed between MSCs from the joint and BM (Figure 4B and Table **2**)  Tissue-specific multipotential stromal cell genesGeneACANALPLBMP2BMP4BMPR1ACEBPACOMPDAAM2FZD4GATA2IGFBP3OMDPPARGPRELPSFRP4TNFAIP6UGDH

Paper: PMC4075346
